Paper: PMC8407975
Gene lists read by software from the paper's tables and supplementary files (Rummagene). Names were converted to human gene symbols, whatever the organism studied; row order is not kept.

Column: ECAM2021-5554363.nxml--Target_name
Caption: 0.42307692. Twelve targets that met the above parameters were identified as the core targets (**Table 3**)  Core targets and topological parameters of BHT of antidepressant effectAKT1MAPK1VEGFAINSTNFAPPNOS3BDNFHRASHSP90AA1CASP3PTGS2
Genes (12): AKT1, APP, BDNF, CASP3, HRAS, HSP90AA1, INS, MAPK1, NOS3, PTGS2, TNF, VEGFA
